Paper: PMC13587430
Gene lists read by software from the paper's tables and supplementary files (Rummagene). Names were converted to human gene symbols, whatever the organism studied; row order is not kept.

Column: 10020_2026_1550_MOESM1_ESM.docx-0-Gene
Genes (5): COL1A1, GAPDH, FASN, FN1, APOE

Column: 10020_2026_1550_MOESM1_ESM.docx-2-Gene
Genes (7): SREBF1, CPT1A, PPARA, FABP4, FASN, APOE, DGAT1
